Source: Rummagene, which extracts columns of genes from supplementary tables. Genes are given as human symbols even where the study used another organism, and not in the table's order.

Genes (33): LAPTM5 UBE2J1 AKAP9 INPP5K ZFYVE21 COQ9 HIKESHI SAMM50 STK38 TMEM147 SENP6 DDX42 LRBA DUOX1 TNFSF12 CXCL5 LST1 FBXO3 HAUS4 CD59 CFLAR MSMB CRK SLC39A8 CDS2 MAPK14 SAE1 JUP S100A13 PPFIA1 SMU1 SLC30A5 MSRA
Column: v1.xml-Table_1-Gene

Genes (24): CFLAR PTPRF CD59 TMEM140 FAM20B DDX18 MLLT3 SBF1 WDTC1 MARCKSL1 HLA-DQB1 CPTP MFAP2 PMAIP1 ACBD3 NEDD9 LAPTM5 EEF1D ACTMAP CTTN DDX42 LRBA PGF TRIM8
Column: v1.xml-Table_2-Associated_Gene

Genes (6): PES1 AKAP9 ZFYVE21 MPDU1 FKBP4 MSMB
Column: v1.xml-Table_3-gene

Paper: PMC4225167
